Source: Rummagene, which extracts columns of genes from supplementary tables. Genes are given as human symbols even where the study used another organism, and not in the table's order.

Genes (7): CTLA4 KLRG1 KLRK1 LAG3 PDCD1 TIGIT ZEB2
Column: media-1.xlsx-Supplemental_Table_4-Unnamed_1

Genes (31): APOL3 APOL6 GBP1 GBP2 GBP4 IFI16 IFI27 IFI27L2 IFI30 IFI35 IFI44 IFI44L IFI6 IFIH1 IFIT1 IFIT2 IFIT3 IFIT5 IFITM1 IFITM2 IFITM3 IFNA1 IFNG ISG15 JAK2 MX1 OAS1 S100A4 STAT1 STAT2 XAF1
Column: media-1.xlsx-Supplemental_Table_4-Unnamed_2

Genes (11): CD52 CD74 HLA-DMA HLA-DOA HLA-DPA1 HLA-DPB1 HLA-DQA1 HLA-DQB1 HLA-DRA HLA-DRB1 HLA-DRB5
Column: media-1.xlsx-Supplemental_Table_4-Unnamed_3

Genes (25): CAPN2 CST3 CST7 CSTB CTSA CTSB CTSC CTSD CTSH CTSW GNLY GZMA GZMB GZMH GZMK GZMM IFNG LAMP1 LAMP3 PLEK PRF1 SERPINB1 SERPINB6 SERPINB9 TNF
Column: media-1.xlsx-Supplemental_Table_4-Unnamed_4

Genes (13): ACTN1 BTG1 BTG2 CCR7 FOXO1 FOXP1 IL7R KLF2 KLF3 LEF1 SELL TCF7 TOB1
Column: media-1.xlsx-Supplemental_Table_4-Unnamed_5

Genes (14): BTLA CD160 CD244 CTLA4 ENTPD1 HAVCR2 LAG3 LAIR1 LAYN LILRB1 PDCD1 TIGIT TOX VSIR
Column: media-1.xlsx-Supplemental_Table_4-Unnamed_6

Genes (125): ACVR1B ANG ANGPT1 ANGPTL4 AREG AXL BEX3 BMP2 BMP6 C3 CCL1 CCL13 CCL16 CCL2 CCL20 CCL24 CCL26 CCL3 CCL3L1 CCL4 CCL5 CCL7 CCL8 CD55 CD9 CSF1 CSF2 CSF2RB CST4 CTNNB1 CTSB CXCL1 CXCL10 CXCL12 CXCL16 CXCL2 CXCL3 CXCL8 CXCR2 DKK1 EDN1 EGF EGFR EREG ESM1 ETS2 FAS FGF1 FGF2 FGF7 GDF15 GEM GMFG HGF HMGB1 ICAM1 ICAM3 IGF1 IGFBP1 IGFBP2 IGFBP3 IGFBP4 IGFBP5 IGFBP6 IGFBP7 IL10 IL13 IL15 IL18 IL1A IL1B IL2 IL32 IL6 IL6ST IL7 INHA IQGAP2 ITGA2 ITPKA JUN KITLG LCP1 MIF MMP1 MMP10 MMP12 MMP13 MMP14 MMP2 MMP3 MMP9 NAP1L4 NRG1 PAPPA PECAM1 PGF PIGF PLAT PLAU PLAUR PTBP1 PTGER2 PTGES RPS6KA5 SCAMP4 SELPLG SEMA3F SERPINB4 SERPINE1 SERPINE2 SPP1 SPX TIMP2 TNF TNFRSF10C TNFRSF11B TNFRSF1A TNFRSF1B TUBGCP2 VEGFA VEGFC VGF WNT16 WNT2
Column: media-1.xlsx-Supplemental_Table_4-Unnamed_7

Paper: PMC11118283
